Paper: PMC6748895
Source: Rummagene, which extracts columns of genes from supplementary tables. Genes are given as human symbols even where the study used another organism, and not in the table's order.

Column: 10482_2019_Article_1272.nxml--Strain_symbol
Caption: DNA (rDNA) sequencing. Each yeast monoculture was identified to species level by sequencing the D1/D**2**  Results of molecular identification of yeast isolatesD1D2D3D4D5D6D7D8D9D10
Genes (6): UBA7, CENPX, DIO2, DIO3, MAB21L3, ACKR2
